Source: Rummagene, which extracts columns of genes from supplementary tables. Genes are given as human symbols even where the study used another organism, and not in the table's order.

Genes (937): SV2A, TP53INP1, MMRN2, SGPL1, HELLS, MVD, NRP1, GNAI2, BCL6, HSPA4, NCR1, PTTG1, SYT11, TSPAN33, HEG1, TERF2IP, CENPH, GINS3, MUC20, PDPN, HAPLN3, CNR2, ITGB7, FNBP1, LILRA5, GJB2, DPT, CD40, ECHDC2, IL1R1, HVCN1, MTHFD1, CD160, SNX29, CIITA, EMP3, HLA-DMA, CMTM3, FYN, TRIM69, LAYN, SAMSN1, MDFIC, IFIT2, PLEKHO1, CERK, ALDH1A3, PTGDS, CFP, MCM2, QKI, PCDHB5, GK, SLAMF7, CLPP, BCL6B, C1QA, SEMA4A, TMEM33, CCDC69, MAP7, GLS2, IRAG2, RBM43, YWHAZ, TCF4, CLEC7A, PILRA, FMO3, C1S, CD37, TIMP4, SERPINB9, GLIPR1, FBLN2, RASSF4, ABCA1, FMO1, LAMP3, NFKB1, ZNF366, POLR2J, P2RY8, SOBP, CRISPLD2, PPP1R16B, LAG3, CCL4L2, WDHD1, NUP50, LY9, RARA, SLC2A5, PECAM1, SLC15A3, CASP5, NUP37, DCUN1D5, MAD2L1, PRKCH, IFIH1, IRF8, C1RL, ZHX3, TLR7, SCMH1, PLXDC2, LGI2, ECT2, RAD51AP1, ACP5, UBE2L6, AKNA, STAB1, CYP39A1, HLA-DQA1, CMTM8, DLAT, PCDHB4, FCER2, VCAN, NCF2, NOD2, PMP22, IL2RG, OVOL1, CD79B, PPM1M, RSPO3, CXCL9, TMEM71, GRAP, HNRNPF, RFC5, PLCL2, HLA-DQB1, ANKRD12, LONRF2, GTF2H3, DEPDC1B, DOK2, FBXL6, SERP2, C1QC, SNRPN, PTCRA, HAVCR2, CD207, DNASE2, MCTP1, IGSF11, CD96, HERC1, COQ2, KCNH8, JAKMIP1, DSE, TRAF3IP3, G3BP1, CD40LG, MRPL16, CDH11, NLRP1, RCBTB2, SWAP70, HHEX, GIMAP1, CALCRL, ZNF34, IL6ST, CCNC, HLA-B, ZBP1, CCR1, CCL19, MXD1, RAB20, MMP25, GART, MOV10, FEZ2, APOC1, REEP1, C4A, LRRC49, RRM1, SIGLEC9, CXCR4, DDR1, TWSG1, TNFRSF1B, GPR18, CYSLTR1, EIF4E3, HOXA5, MYCT1, IL12RB1, SLA2, GPR141, THY1, MRPL32, TTC14, BMP2K, CD300C, RGS2, CISD2, CYBB, GGT5, CLEC12A, LRRC61, PER1, HNRNPA1, ZNF626, PRDM1, SUCNR1, SLC25A4, KCNK12, NLRC4, GP1BA, CYYR1, F13A1, TNFSF12, KLHDC7B, MCM6, CTSO, RMI1, GIMAP8, BCL2A1, ENOX1, PDGFRB, FCGR3A, GRTP1, TNFRSF4, RRAGA, RANBP1, LYL1, STX3, TIMD4, LYSMD2, PLD4, FLT3, PSMA4, LBH, RFTN1, RAPGEF1, GPR34, FERMT1, CRTAM, FPR3, AAMP, ITGB3BP, TBX21, NCK1, DYNC1I1, DAB2, KCNIP3, HMGB2, EVL, CCT8, CCR7, OLFML3, TRAFD1, CYP1B1, TIFAB, CCNA2, MVK, TNFRSF9, ASCC3, MTSS1, TRAF4, CCNE1, FASLG, CPXM1, THBS1, CACYBP, NKG7, GLOD4, PVALB, PRPF40A, HOXA2, ARHGAP20, STARD8, FCRL2, DYSF, CD38, P2RX1, MMP12, DAZL, TNFSF4, PDCD1LG2, NEXN, CD244, CD2, A2M, EIF5A, VPREB3, IL21R, MYO1F, GZMH, CBLN3, SLAMF8, HCK, MAP3K3, SMAD9, GCHFR, MORC4, POLD1, TGFB3, MDGA1, TIMP3, TNFSF10, APOBEC3G, CLCN2, LUM, FMNL3, PATL1, SH2D3C, TLCD1, IKBKE, DHFR, TXNDC15, ARHGEF6, ASB2, LMNB1, DUSP1, LY86, CD300A, CD79A, RCSD1, IFI44L, SRP54, CCND2, ARID5B, PIGF, MTX1, GNB4, CD8B, SAMHD1, SLC25A28, C1QBP, ZBTB32, SLC1A3, TK1, ZNF382, EIF4E, TAF5, TTLL7, SQLE, PDE4B, LILRB4, ADAMTS1, CD48, PIK3R1, CD74, ZEB2, RTN1, DYNLT5, MAF, GYPC, CXCL10, CD2AP, JAZF1, PLA2G7, IFIT5, DNASE1L3, WDR76, BTG1, IL3RA, PPA1, CNNM4, SYTL3, DTNA, ATP8B2, TNFAIP3, TRIB3, CILP, BCL2, FRMD4A, ERG, C3AR1, FRMD6, ACTMAP, AKAP5, SLC9A9, SARM1, ADAMDEC1, MPHOSPH6, FBXO5, PTGFR, RAMP3, NMUR1, ITPA, BTN3A2, DTL, SH3BP5, CKB, TYMS, PHF5A, BATF2, KCNMA1, IL18R1, RIGI, RPS23, MBNL1, BAZ1A, ENPP2, BIRC3, C1QB, GIMAP5, EZH2, NECAP2, ANKRD55, FLAD1, KCNJ8, BASP1, VWF, TBC1D9, BUB3, FBXO17, CHST10, FANCL, TCL1A, CD1C, TMEM25, IL2RB, FBN1, SGPP2, SNCAIP, HSF5, PSMA1, GNPTAB, GLA, PDE12, ATM, PPP1R16A, PMAIP1, RPA3, POMC, GBP2, TXNIP, SLC25A40, CTSW, ITGAE, LDHA, PLCH1, FCGR1A, HLA-DRB1, NUP153, ZNF671, DPEP2, IGSF6, CCL23, ROBO1, MSC, HLA-DMB, PSMD3, GREM1, LCP2, BTG2, CENPK, NUP205, MND1, ITGAX, RBP5, ABCB1, RIF1, SLC25A17, GBP1, FLI1, TSPAN4, PAK6, LTB, ST8SIA1, BANK1, GJA4, PRKAB2, OAS2, MOXD1, LGMN, CD8A, MTHFD2, RORA, CCL20, SAMD9, PLAUR, CFD, PSMA5, LIPA, ECM2, ETS1, RFC4, ENAH, CXCR6, HOXA4, MAN1C1, GBP5, TNFRSF18, ADAMTSL2, FCGR2B, PIK3CB, SPIB, DTX2, JAK2, HMGCS1, DNAJC5B, DHCR7, KIF17, SNTA1, PTAFR, PIERCE1, ICAM2, PRRX1, TMEM53, PDCD1, MEF2C, MEOX1, CDC42BPG, ITPR1, APOL3, GBP4, CD7, KNTC1, OAS3, TTC9C, DCLRE1B, KCNH2, MPDU1, SLC26A6, LAP3, CREB3L2, SIPA1, OPRL1, OLR1, PDE9A, NCKAP1L, CX3CL1, MFNG, PEA15, CCL21, DNAJC9, PGK1, PJA2, NAPSA, NCR3, MCM5, KLHL5, DARS2, GYPE, C21orf91, CXorf38, EGR2, PKHD1L1, CD163, KLRC1, PIK3IP1, COL6A3, DENND2A, XAF1, IL4I1, VEGFC, CENPE, PROS1, RHOBTB3, CHAF1B, RASGRP2, PSMC6, C1R, CITED2, CR1, TMPO, TEK, DHX15, APOBEC3F, CD1E, CD80, CD84, CPA3, AMPD1, DIP2C, VGLL3, FCRLA, RASSF2, HLA-DRB5, TBC1D10C, RGL1, ACY1, MYEOV, AXL, C1orf21, SEMA6A, S100B, TNFRSF10A, IFIT3, FCRL3, LIG1, LIMCH1, KLRD1, DNAJA1, CLK4, PRF1, C1GALT1C1, RAB31, ESCO2, E2F7, SNURF, ZNF827, RFX5, CD226, AGPAT5, PALB2, TLR3, CD300LB, NR3C1, C6orf136, ARMCX4, ARHGAP15, TBC1D2B, PRIM1, STX11, ABI3BP, COL15A1, CD52, RERE, TNFRSF13C, RNF149, SEMA6C, CCPG1, BLK, BMP6, PHF21A, EIF4A1, LMNB2, GNG2, KIR3DL2, POMP, PALLD, NIN, CXCR3, SLBP, SLC25A22, UHRF1, CASP1, STT3A, PLCL1, FGR, RAB6B, ANKRD29, IL18BP, SNRK, RGS11, RPRM, VSIG4, AKT3, CD68, RET, CNN3, BTK, CFH, ESR1, POLR3GL, SPOCK2, MRPL22, GIMAP7, PKP4, BTN3A1, CCL11, BTN2A2, CSF3R, ELMO1, TLR2, RAB3IP, MREG, CXCL12, POLB, HLA-DRA, CTSK, VAMP1, CCL8, CCL4, LRRC25, CMKLR1, RASGRP1, SH3BGRL, PARP12, PPAT, CASP3, AGT, ZFP90, PBX1, CXCL1, TRNT1, GPR25, CMTM6, CRBN, CD86, PTPN22, YPEL5, FAS, APOBEC3H, CD28, TLR8, HERC6, MFAP5, ISCU, PCNA, CD93, CENPM, OAS1, NPTXR, POP5, TMEM156, TLR10, CDK7, DPY19L1, CLEC4A, STOM, SELP, NRAS, RAB37, GM2A, HLA-DPA1, NXT2, IL7R, ADAM10, MINPP1, FCER1G, INPP5B, CBFB, CDC7, INPP5A, ZNF683, VPS33A, PTGES3, ANKRD44, ASPA, FMO2, TPSAB1, ZIK1, SELL, ARRDC5, ALG6, CLIC2, CLEC1A, ALAS1, EPB41L3, MATN2, SERTAD4, FEN1, PRKCQ, NANS, MAST4, FGF13, YPEL4, ZYX, ENTPD1, MRPL50, HDC, GNG8, CLEC10A, GFI1, CX3CR1, CD180, HLA-DOA, RBPJ, PSMB2, RAN, RFXANK, GPR68, CD22, FOLR2, RNF130, POU2F2, SCRIB, IL18RAP, TSC22D3, PRPS2, COL8A2, POLA2, PNOC, CTSC, TMEM119, BAK1, SMARCA2, DOCK11, CD19, IL2RA, LILRB2, CLEC4E, PLEK, RNF122, FLT3LG, FCGR2A, TMEM141, PSAT1, CLIC4, TGFBR2, PAPLN, PRCP, TIPIN, TNFSF13B, IKZF1, CD3D, EHF, XRN1, CHAC2, F11R, HNRNPL, SOCS1, LTF, TIAM1, ICOS, RBCK1, LXN, SIRPG, AK2, GAS7, CYFIP2, ARL6IP6, GIMAP6, IL15, PI4K2B, NPL, HLA-E, SAAL1, ADRB2, RBBP8, NFE2L3, ST3GAL4, CTSS, MMRN1, P2RY12, LRRK2, SLC25A1, GZMA, B2M, MOCS1, ZBED2, PRELID1, PPP1R14A, EFEMP1, GADD45B, DCN, SERPING1, TGM2, SAMD9L, NCAPG2, P2RY13, CHI3L2, RFC2, IL16, LIN54, CD200, AIM2, SIGLEC10, ST6GALNAC5, IFI44, CCL5, ALPK2, LRRC32, NDUFA9, CD47, STK35, MRPL44, PIK3AP1, LARP6, CR2, CD1D, CCR5, CTLA4, IGFBP5, ADAM19, P2RY14, NNMT, TNIP3, COLEC12, RAP1A, SHC2, OLFML1, LST1, CDC42SE2, ZNF132, ATP8B4, ITM2A, ZNF25, MNDA, CDCP1, CD300LF, PSMC4, SERPINB1, CKS2, SSBP1, BTN3A3, TNFRSF10B, BTLA, PLA2G4C, PLCG2, TMEM47, RARRES2, TMSB10, PTPN2, MCCC2, RRM2, CXCR5, ZNF695, TNFRSF13B, ATP2C1, GNGT2, MS4A1, TRMT11, NINJ1, DBN1, MRAS, AP1S2, RIPK2, POU2AF1, KIF11, RAMP1, CHCHD3, ACOT7, HIC1, SIGLEC1, KLRG1, PTGER4, GRB7, CHAF1A, UBA6, FAM107A, UTP15, CAPN13, TMEM140, PPP3CB, AMD1, SERPINF1, VIM, POLQ, CDC42EP1, PSMA3
Column: aging-15-205247-s002.xlsx-Supplementary_Table_2-Supplementary_Table_2_The_co-differential_expressed_genes_between_TLS_clusters
Caption: enrichment analysis was conducted, yielding pertinent insights into the functional implications of these genes (**Supplementary Table 2**)

Paper: PMC10713392
